Paper: PMC8748772 (part 2 of 6)
Gene lists read by software from the paper's tables and supplementary files (Rummagene). Names were converted to human gene symbols, whatever the organism studied; row order is not kept.

Column: 41467_2021_27778_MOESM6_ESM.xlsx-SciProChip_PC9_1_cell_batch2-Unnamed_3
Caption: single cells acquired from two batches of cell cultures using two chips (Supplementary Data **3**)  Supplementary Data 3
Genes (1489): PCMT1, HTATSF1, IPO7, YARS2, SF3A1, UBA3, RUVBL2, PRDX1, CHORDC1, GOLM1, KRT6B, MBOAT7, DIAPH1, DNAH8, TXN2, PMPCB, KRT17, ATP5ME, DDAH1, PCNP, MAP2K2, DDX39A, CPNE1, TOP2A, U2AF2, DTYMK, EIF2S3, TTLL12, GNS, PDCD6, ANP32E, DNMT1, PNPO, UBE2V1, PGM1, RSL1D1, ALDH9A1, WDR77, CAPZB, MANF, SYNJ2BP, TSLIG3B, MAPRE1, SUB1, LPCAT2, RBM12, KRT32, MT-CO2, ELAVL1, RPL27, COX6C, PPME1, RPL7, CALM1, SUCLG1, KPLCE, CLUH, LGALS3, TMEM165, RPL13A, CORO1B, SACK1H, DSP, BROX, CSRP1, IDH3A, CPPED1, CIAPIN1, EIF3D, NIT2, TM9SF4, PSMA7, KRT13, SNX3, RPS2, IRGQ, PGRMC1, ABHD10, SF3B2, F11R, TXLNA, TMED5, ACTN1, LTA4H, MCM6, PGD, ABCB11, ITGA6, MAT2A, SYPL1, BTF3, RPL15, DNM2, CTNND1, IPO9, RPL13, TXNDC17, ERP29, C11orf98, CARM1, COX5A, RPS10, HNRNPD, RAB7A, TOMM34, TLN1, RPS11, XRCC6, TMED7, RPS4X, GGCT, FAM162A, SMC1A, FLNB, CD2AP, PRSS3, TARS1, KARS1, CRABP2, KRT10, LSM12, CAPN1, ALB, ACOT13, ITGB1, RCC1, BANF1, BZW2, CFL1, PSMA3, EEF1G, EMD, GSS, RCC2, PALLD, MCM2, IGF2BP2, ARPC1B, XPO1, ACADM, UFD1, PPP4C, CAPRIN1, NLRP2, MAPK1, COX7A2, GPRC5A, NUP35, ARG1, PCLO, HNRNPUL2, RPSA, EEF1B2, RPLP0, TXNDC5, LSM4, PPA2, NACA, NUDT5, LETM1, PSMB1, MGST2, COA3, TRA2A, SNRPA, CLNS1A, RTRAF, MAGED2, PPP1R7, USO1, RPS20, DNAJA3, PRDX2, UBA2, VAMP8, KHSRP, GOT2, NHERF2, ETFA, DNAJA1, PDAP1, HAT1, PTGES, TMEM109, CNOT12, COPS4, LYPLA1, G3BP1, RPL24, CTSC, SMC4, SQOR, EPHA2, TMED9, RPS27, STRAP, RAB5C, PTGES3, ITGB4, PCNA, RAB1A, STRBP, ING5, THEM6, PPL, RPL18A, EIF3G, CCT6A, HMGA1, CISD1, PGK1, RAB2A, PSMB4, SFPQ, PAFAH1B3, ANXA11, AK1, ABCF2, PREP, GSTO1, CHD4, DDX42, LDHB, PDHA1, QPRT, FTO, HMGB3, MYO1E, HM13, GPS1, PSMD4, EGFR, CD47, DNAJB11, SERPINB12, KRT18, GNAI2, NONO, FEN1, HCCS, BOLA2, SNRNP200, ATP5PO, PAK2, VAT1, KIF5B, TFRC, ALDH7A1, REEP5, CCDC6, NECTIN2, PTBP1, PYCARD, PIP, DHCR24, HTATIP2, SNW1, SPR, FKBP4, FABP5, SUCLA2, PPP1R14B, DCTPP1, DNAJB1, COX7A2L, ATOX1, EMC1, DARS1, ALDH1A3, EIF4G1, SH3KBP1, AZGP1, GSN, MYADM, NAPA, ARL1, CPSF6, M6PR, GLOD4, PNN, APMAP, CYC1, RALB, PCBP2, SRSF1, P4HB, ADSS2, RDH11, HACD3, UQCR10, FAM120A, SKP1, RPL35, LRPAP1, A2ML1, ECI1, TCP1, MAT2B, DNASE2, HMOX2, IARS1, COX4I1, PDCD5, MLEC, MYDGF, EPS8, RPL9, RRM1, NASP, CPNE3, PDLIM7, HDGF, AHSA1, RPL38, OCIAD1, TJP1, SBDS, HNRNPU, PSAP, DDOST, DDX6, ILF3, MESD, PACSIN2, CALR, RAI14, RPL22, PDHB, EXOSC2, EHD4, GLRX, VCP, RPL8, RAN, PUF60, DDX17, BAG6, EIF2S1, DYNC1H1, ABI1, SERPINB4, ATXN10, TRIM28, HSPA4, RTN4, DRG1, NMRAL1, PSMB7, RUVBL1, SERPINB5, PDLIM1, SRRM2, NENF, CHLSN, CASP14, C3, LAMP1, CCT8, EPHX1, ATP5F1A, GPI, TUBB6, RPS15A, NUP205, EIF5, PSMC1, CTSA, AHCY, RARS1, MCM4, PSME1, PSMD14, PSMD9, EIF2B5, RPS14, ANXA2, IMPA1, BCAP31, PRPF19, ALDOA, ASS1, GOT1, MIX23, SOD2, DDX21, RAB10, OTUB1, PKM, NRDC, HSP90AB1, PRAME, ADH5, GOLGA6L2, PPA1, NCKAP1, SET, PTPA, SAMM50, WDR1, UGP2, COPE, NCBP2, NUMA1, ADPRS, CUL4B, CSTB, DHRS7B, SDHB, REXO2, ADAR, IRF2BP2, MTCH2, HMGB1, GCLC, CTTN, TMPO, TRIP13, FBL, EIF5B, GTPBP4, CORO1C, AKT1S1, VIM, POR, RPL36, MSH6, KPNA6, CDC42, NAT10, CHTF8, PCBP1, CAPNS1, MTREX, GMPS, MGST1, GCLM, PABPN1, TECR, FAU, CARHSP1, CYB5R3, FUBP1, ALOX12B, TP53, RPS18, SLC25A6, ERO1A, STUB1, COASY, DYNC1LI1, PBK, UBE2I, CEBPB, ILF2, SEC31A, HSPA5, AIFM1, FKBP2, UPF1, RPL12, RANBP1, DDX18, LRRC59, DNAJA2, G3BP2, EIF3L, EDF1, IVD, NNT, PRDX3, PRDX5, GNPDA1, HNRNPH3, SSBP1, RPL34, RPS23, RPL18, NHERF1, TES, LARS1, ESD, HDLBP, HADHA, ADK, CCT5, STMN1, USP5, CALD1, RBM14, YWHAH, UNC45A, CANX, MAFK, AP1B1, CBR1, UCHL3, NDUFS1, ANXA4, TGM1, PPM1G, ARPC2, AGPS, PDCD10, PDCD6IP, RPL7L1, PPIH, LTF, SLC16A1, BAIAP2L1, RFC2, TTC1, RPL14, DNAJC9, XRN2, SPCS2, CTPS1, SNRPA1, RPS3, MAP1B, SART3, SERPINB6, PFDN5, NAP1L4, ATP6V0D1, CBX5, PSME2, ANXA1, PARK7, SNRPD1, RPN1, RPL35A, GSR, DHX15, TM9SF2, COPB1, HNRNPR, ALDH3A2, COPA, HSP90AA1, PGAM5, DHCR7, H4C1, SPATS2L, NSFL1C, DUSP12, SERPINH1, CDK1, RPL32, PLS3, IMPDH2, KRT9, GFPT1, TRMT10C, LCP1, PABPC4, NAGK, H1-0, PLXNB3, CDV3, SCP2, PFDN4, GLS, GBE1, KRT5, IARS2, UFM1, PPP3CA, VARS1, EMC10, ABCD3, NUP62, NACC1, VTA1, CHCHD3, CLIC1, MAP4, EPPK1, RPL7A, TOP1, S100P, ZNF185, YWHAE, SRP14, HMGB2, CCT3, CYB5A, PRKCSH, EIF4A2, MCTS1, TWF1, CAT, TPM2, TMEM167A, PPFIA1, PGRMC2, FARSB, LYZ, GDI2, GSTP1, HADH, ACAT2, PFDN6, TJP2, ALDH18A1, NPEPPS, ZMPSTE24, PARP1, PLOD3, DDX5, PRMT1, KRT77, PSMD1, ACOT7, PSME3, ARPC3, SRM, FLG2, RAP1B, ATP6V1A, CDC5L, RDX, SSR4, IMPDH1, SFXN1, SNAP23, DHX9, GRSF1, PDIA3, ESYT2, PGLS, HEXB, CDK6, TMEM205, ATIC, OLA1, UFL1, OCIAD2, TNPO1, FAM107B, COLGALT1, CAMSAP3, NUP93, CAND1, ABCE1, IDH2, PNP, TSPYL2, PNPT1, RNH1, NUP50, CAST, RPL21, ERP44, EFTUD2, PHGDH, COTL1, ZNF207, ACTR2, ABCF3, NCBP1, CAVIN1, EIF4B, UMPS, MATR3, SAR1A, CNDP2, RBM8A, MRPS26, FAT3, RRBP1, HSD17B4, SDCBP, S100A2, HNRNPUL1, MSH2, EIF4H, TRIM25, AIP, SRPRB, CD44, PMM2, DERA, SRSF7, PFDN2, PSMD6, VDAC1, LAMP2, NAMPT, PSMD13, GDA, CKAP4, JPT1, CTSZ, DAD1, F3, SSR1, TCERG1, LBR, C1QBP, LSM3, RAB11B, GPD2, MAPK3, TGM2, ACTL6A, DCTN2, ATP1A1, EIF3I, DBI, MDH1, TUBB, SHMT2, GDI1, KPNA4, CDC37, PTGES2, PSMB8, ATP5F1C, PPP1R12A, DSC1, RAC2, NQO1, ALDH2, PSMD8, CDSN, HNRNPA2B1, ATP5F1D, API5, GSTM3, WDR36, AKR1C1, RNPEP, ERGIC1, SERPINB8, HSPBP1, RPL28, DCD, PRMT5, CAPN2, QDPR, RPL4, HDAC1, GANAB, AFG3L2, NAA15, APEH, ME1, PACSIN3, CACYBP, SSRP1, EHD1, SLC25A12, MAP2K3, MACF1, ANKS3, ATP1B1, RALY, RACK1, GAPDH, MTHFD1, BCAS2, VPS26A, KRT80, IGF2BP3, NUTF2, ETHE1, TPM3, PSMA5, AHCYL1, NDUFV2, TMX1, TPD52, FAF1, HNRNPC, HARS1, AP2M1, ELOB, RPS9, DDX27, DSTN, TSC22D1, VCL, AK2, IQGAP1, BAG2, BSG, EIF6, RAB1B, ENOPH1, H1-10, DEK, PLIN3, NCAPH, DYNC1LI2, CAV1, SUPT16H, FDPS, PPP4R1, DLST, LMNA, SCAMP3, RPS25, S100A10, MTA2, PDIA4, HSPD1, DNPEP, KRT19, MSN, ATAD3B, TALDO1, PPIB, CSNK2A1, TSN, COX5B, SARNP, AARS1, PSMD3, ACTR3, LARP1, ENO1, SOD1, COPB2, KRT2, RTN3, CCAR2, ETF1, S100A16, SERPINB3, KRT6A, CHMP4B, TOMM40, HSD17B12, CDK2, EIF3K, SHMT1, NUCB1, DDX23, DDX3X, ENO3, RPLP2, FLNA, ARCN1, EIF3F, IL18, SLC25A10, TKT, CMAS, SLIRP, UBA1, TCOF1, MVP, PRKRA, NDUFB4, S100A13, TMEM126A, PSMB2, RFC4, PSMC2, EIF4A3, ALDOC, LSM6, S100A4, NEK9, FAF2, RBBP4, NUP153, RAC1, PDLIM5, TIMM13, PTGR1, HSPA9, PML, SSC5D, PQBP1, LSM2, NHP2, LRRFIP1, PSMA2, SUMO1, GAR1, DNAJB6, RPS12, FASTKD4, THRAP3, RPL30, HADHB, GNL3, MTHFD2, RANGAP1, S100A14, FAH, OXSR1, DDB1, IDH3B, PFKP, YWHAG, SLC25A4, SERPINA7, TBCA, EZR, UQCRC1, PPIF, RPN2, BFSP2, VDAC2, PSMC3, EFHD2, COXFA4, S100A9, NPTN, LAP3, AKR1B10, SLC2A1, RPS16, DERL1, DTD1, HUWE1, SND1, CBX3, GRHPR, SNU13, TUFM, SLC25A24, PFN1, UBE2S, PTPN1, KRT8, RPL23, PAICS, PRKDC, TBCB, ACO2, NDUFAF3, SERBP1, CKAP5, UBXN1, AKR1B1, OPA1, AP2B1, S100A7, KCNA4, HSP90B1, ATP5PF, AP2A1, STT3A, EEF1E1, ARPC5L, UQCRFS1, SYAP1, PODXL, DIRAS2, PKP3, NDUFA5, CCT4, AIMP1, PSMA1, FUBP3, PPP1CB, SMC2, EMG1, SSB, DNAJB12, H1-5, PDIA6, ETFB, SF3B3, RPA1, SF1, TPR, DDX47, NAA50, PIR, SNRPE, FARSA, MIF, S100A6, SDR9C7, RPL31, KRT1, PRPF8, UBR4, DSG2, G6PD, IDH1, EIF4G2, VPS35, FUS, RPS19, DPY30, PCBD1, SMS, KRT73, MYO1C, TBL1XR1, NLN, SERPINC1, KPNA2, HNRNPK, ARPC4, MRPL12, CUL3, TFG, EIF3J, LIMS1, GTF2I, TUBB4B, DDX39B, NOP58, GLO1, S100A8, TPD52L1, KRT16, KRT7, GTF2F2, PSMA4, PEBP1, NCAPD2, PPCS, RTCB, ZC3HAV1, RAB25, LRBA, PPIA, PSMA6, TMED10, CYRIB, PDLIM4, ARF4, GALNT2, ARPC5, CTSD, NDUFA13, ANP32B, KRT78, MRPL19, DENR, TFAM, BLVRA, ECPAS, SFN, TUBA4A, KDM1A, OAT, NPM1, ESYT1, LGALS7, PSMC6, CLTC, SORD, MVD, SRPK1, FKBP1A, DSG1, BCAT1, RAD23A, CS, GIPC1, UCHL1, TOMM70, ATP5F1B, MKI67, LRRC47, CAP1, ATP6V1B2, SUCLG2, SLC25A3, PSMB5, PRKAR1A, CHMP2A, HSPB1, SLC1A5, TPI1, HNRNPAB, MRPS23, NUDT1, LMAN1, YWHAQ, SGTA, MYL6, CNN2, RHEB, PYGB, SF3A3, LMAN2, PRKAR2A, SCGB1D2, BIN1, RPL3, MDH2, LRGUK, ALCAM, EIF4E, EIF3E, ACAT1, POTEE, CTNNB1, SPCS3, USP14, CAPG, SPTBN1, MCFD2, MRPL49, RPS3A, PITRM1, TWF2, ILKAP, PDXDC1, FRG1, FH, NOP2, DIABLO, TMEM33, MACROH2A1, VDAC3, SPTAN1, ARHGDIB, TXNDC12, MYOF, MTPN, UCK2, RBMX, CAB39, RPS21, CPSF7, ANXA5, STIP1, HPCAL1, SH3BGRL3, ACAD9, RNF213, XRCC5, SRI, DDX46, VMA21, SLC25A13, CD9, HPRT1, HNRNPDL, SMARCA4, NCEH1, UQCRC2, CMBL, LRPPRC, NUDT21, PSMC4, POLE3, PBDC1, EEF1A2, OGDH, RPL29, DDX41, TSNAX, NUCLEOLIN, HAL, RPS13, CAD, NANS, LMNB1, NOP14, UPP1, NDUFS3, YIF1B, RPS6, PFDN1, UBE2N, NOP56, UBQLN1, NUDCD2, EIF2A, NCCRP1, ACP1, NIBAN2, AKR1C2, SRSF6, RAD23B, RPS27L, MISP, ATP5PD, TPT1, HSD17B10, MCM5, IPO5, PAIP1, ABCF1, RPL23A, NEDD8, SRP68, ACSL3, SYNCRIP, LMNB2, ANPEP, AHNAK2, ACTA2, PSMD2, DBN1, DNAAF5, ACTN4, DNM1L, ANXA7, POLR2E, UBL4A, NUDC, SH3BGRL, IVL, ATL3, LUC7L2, H2AC21, EEF2, ITGA3, PLS1, MAL2, DBNL, FXR1, RPS15, SEC61A1, KRT14, DUT, SUGT1, HSPH1, RPL10, CLIC4, RPS8, NARS1, ATP5PB, CNP, ATG3, TMEM43, ASPH, IMMT, SON, SQSTM1, RECQL, SDHA, CCT7, NSUN2, BID, GSTZ1, ZYX, VAPB, ANP32A, DPP3, SRSF9, RPL6, PTPRC, TXNRD1, CHP1, TIMM50, TST, KTN1, PHB2, S100A11, DYNC1I2, TGM3, ME2, KRT74, MYG1, PHF5A, PPP2R1A, DCTN3, CYCS, SRP72, AAAS, COPG1, MRPL43, EPRS1, PSAT1, ASAH1, TMOD3, APRT, EBNA1BP2, TPM1, NME1, ATP2A2, TRA2B, PAFAH1B1, ECH1, VPS29, PHB1, NKX2-6, EVPL, MYO1B, BAG3, PPP1CA, PLOD1, NDRG3, GOLPH3, SYNGR2, GCN1, MCM3, GART, MRPS22, EIF3B, ACO1, ITGA2, BPNT1, SF3B1, YWHAB, EIF3A, LGALS3BP, TRAP1, HSPA8, SRSF10, RPL27A, PFN2, GSTK1, GFUS, YARS1, MCAM, DCTD, GFM1, AHNAK, RBM39, CALU, SEC11A, PSMB3, BLVRB, PSMB6, HK1, HNRNPA3, CMPK1, MAP2K1, VAPA, POTEF, PAFAH1B2, TXN, PSMD12, ARFIP1, AKR1C3, SNRPD3, POF1B, EIF2AK2, CSTA, VN1R5, MYO6, UGGT1, ENSA, KRT23, SCAMP2, ARPP19, GRPEL1, TBR1, CD63, RPL17, FAM194C, RPS24, PLEC, DDX1, SERPINB1, JUP, UBQLN2, RPL10A, SLC25A5, KPNB1, KHDRBS1, MRPL53, APEX1, SEC22B, PC, MTDH, CAPZA1, UCHL5, GLRX3, VWA1, SLC3A2, EEF1D, FLNC, CSDE1, RPL11, LIMA1, LCN2, OTUD6B, STK26, RPS5, BZW1, PITPNB, PSMD5, MYH9, CRIP1, TACSTD2, SF3B4, ARFGAP2, BTF3L4, NPLOC4, LGALS1, HINT1, USP7, HERC4, FSCN1, RAB5A, TPD52L2, PSMC5, GNL1, SURF4, MYBBP1A, RPS28, DECR1, IGF2BP1, ECHS1, BUB3, KLK6, MFF, CALB2, CCT2, HEBP1, HNRNPA0, LASP1, CRK, RBBP7, DPYSL2, RPS7, TPX2, PPID, CSE1L, UBAP2L, CLPX, SNRNP70, POP1, EIF4A1, ARHGDIA, PA2G4, CKS1B, PKP1, TXNL1, SRXN1, HNRNPM, GLB1, SNRPD2, ACADVL, TCEA1, SRSF3, PKP2, PRDX6, ARHGAP1, ERAP2, PSMD10, UGDH, ALDH3A1, STAU1, TAGLN2, NAP1L1, DLD, HNRNPH1, RPA3, EWSR1, LDHA, PABPC1, RRP1, TK1, IDE, AKR1A1, RAB18, ST13, PTMS, RELA, MCM7, HNRNPL, YWHAZ, FASN, UBE2K, COPZ1, YBX3, RPL5, RAB14, PES1, MYH14, IMP3, PRDX4, SH3BP4, PSMD11, ACLY, RCN1, SEC61B, STT3B, ALYREF, CHD1, EIF2S2, KYNU, TMCO1, SNX12, CPOX, ANXA3, FLII, CLINT1, USP10, HYOU1, NSDHL, HSPE1, ACAA2

Column: 41467_2021_27778_MOESM6_ESM.xlsx-SciProChip_PC9_1_cell_batch2-Unnamed_22
Caption: single cells acquired from two batches of cell cultures using two chips (Supplementary Data **3**)  Supplementary Data 3
Genes (1765): SACK1H, FASN, DSP, APRT, PSME3, BROX, STAT1, PSMA6, ALDOC, ITGA2, PSMD4, RPS12, ACBD3, KRT9, HDLBP, PRDX5, RNH1, YKT6, FAN1, SDCBP, ANXA4, SPTLC1, USO1, ACADVL, RPL17, MRE11, PML, TXLNA, LSM3, IMP3, NCBP1, TPX2, TTC1, PTPA, MRPL21, BTF3, SF1, PSMA1, RPS8, XRN2, PAFAH1B2, HNRNPK, AP1G1, HSD17B10, ACTN1, ITGB1, CRIP1, TMED7, UBE2L3, DNAH8, RNPEP, FABP5, PSMB4, UTP6, PGD, EMC10, RRP1, EZR, UFC1, SLC16A1, BCL2L1, APEH, CCDC86, RSL1D1, ARPC2, NANS, ACTL6A, LMAN2, MPDU1, HTATSF1, MANF, PA2G4, CASP14, GPRC5A, DEK, LRRC47, HMGCL, RBMX, SCAMP2, MRPS28, RPS5, PGAM5, MYOF, KLC1, URM1, EMD, TP53, SARNP, DHX15, SLC25A11, PSMD2, RPL27A, RAB6A, LRPAP1, UBE2V1, PACSIN3, RPS10, ACP1, LRRC59, PSMC3, COPS2, GPS1, RCN2, RPL18, CAV1, EIF3I, TMEM43, NT5E, COA3, TSFM, BIN1, TNFAIP2, PPA2, MRPL12, PSMD9, KRT6B, DNAJC8, DDX47, EMC1, TACO1, RPL23A, PSMC4, PHF5A, SEC31A, SNRNP200, DDX6, TRAP1, NDUFA9, RAB32, TOMM34, AKR1B1, PPP1CB, SRPK1, PDLIM5, PRSS3, CSNK1A1, PSMB3, CPOX, IQGAP1, LCN2, SRSF6, AHSA1, DNAJA3, GCLM, STUB1, RAB6C, HMGXB3, RPS6, TUBB, RAB21, ABCF1, PPP1R7, HCFC1, RBBP7, GNS, LAP3, THOC3, RPL6, USP10, ETFB, SH3BGRL3, VPS4A, AFG3L2, TMEM205, ELAC2, SF3B2, SPTAN1, NENF, GSR, KRT19, OLA1, SRSF3, PLXNB3, HSPA9, CLTC, BUB3, RALY, NARS1, MAPK13, FARSB, ST13, LYPLA1, NUP155, NSDHL, DR1, RBM8A, RBM39, PFDN5, MYO1B, PLEC, ENO2, RPL4, HNRNPH1, STOML2, EPS15, ITGA3, TMED9, RPL28, TSR1, LSM4, ABCE1, NOP14, PDIA6, ATXN10, KIF5B, FAM107B, MAP1S, TRIM16, GLG1, STT3A, PSMA4, ARPC5L, H4C1, SMARCA4, MRPL43, PRKAR2A, ANXA2, PABPN1, ERP29, SLC25A5, MOV10, NIFK, HSPBP1, ATP6V1B2, FASTKD4, EEF1D, DHCR24, RPA3, HNRNPL, CCT5, UCHL5, DRG1, ARL2, JUP, EIF5B, RPS27, MELTF, STAT3, PDHB, AP3M1, NAP1L4, PAFAH1B3, NRDC, NT5DC1, KRT6A, STX17, HNRNPA2B1, STIP1, PAAF1, SRP68, KRT18, TTLL12, GPX1, RCC1, ATP5F1C, DERL1, BRK1, TRIM25, COPS6, COPZ1, RPL13, SRP9, ERGIC1, EDF1, NAA50, RPL12, RAI14, PGLS, MAPK1, CDIPT, MCAM, PSMA7, PAIP1, PPP6C, PPP1CC, TCP1, TSPYL2, RPS6KA3, DDX39B, LMAN1, ZNF207, BCAP31, HEATR1, GTPBP4, PSMD14, GSTK1, CCT2, RPL38, UFM1, TPD52L1, NUDCD2, TMEM97, RPS20, SNRPD1, EIF4H, DDX18, PPP4R1, DPP3, SERBP1, YWHAB, NAMPT, KLC2, CAT, SRI, SFXN1, HCCS, CNIH4, RPL15, CSE1L, MTDH, SPCS2, DHRS7, GPD2, NME1, MDH1, CAVIN1, NLRP2, MCM4, DHX9, SH3GLB2, TARS1, PHGDH, ALDOA, ECPAS, DNAJC10, MYADM, RPS27L, RPL10, TNPO1, DDX42, MCM7, HNRNPH3, DSTN, WDR44, EEF1E1, TXNRD1, VAT1, S100A9, SSR4, GET3, ECHS1, ATXN2L, PRKCI, COX7A2, CMBL, RANGAP1, PPL, RPSA, NPEPPS, AP2M1, KRT16, RPL10A, MYH14, PFN2, PRAF2, RDX, VDAC1, DERA, HNRNPDL, ADAR, SERPINB12, GDA, H1-10, PDHA1, DLD, NUP205, H2AC21, PRPF6, CYCS, RPS15A, RASA1, POLDIP2, AGPS, KRT10, FLG2, VARS1, XRCC6, PSMB2, YARS2, SLC25A13, HNRNPA1, KRT80, LRRFIP1, CACYBP, HERC4, HSP90AB1, CARHSP1, PSME1, KRT13, LUC7L2, CPSF6, MTA2, SUPT16H, PHB2, KDSR, CKS2, PPM1G, BAIAP2, OAT, ZC3HAV1, ITPR3, CALR, YWHAZ, GTF2F2, FEN1, SSC5D, ALDH9A1, TAB1, CORO1C, EIF3D, NMRAL1, HMOX2, PUF60, UGT1A6, TK1, PALLD, PKN1, CD2AP, SCCPDH, PNN, PSMD13, XPO1, RRP9, UBLCP1, ITGB4, EIF3J, PFDN6, POLR2E, RAD23A, LCP1, SGTA, PLS1, SLC25A12, WDR26, DYNC1LI1, DARS1, LARP1, DAD1, DNMT1, PDCD10, ATP5MG, TXN, SH3BP4, TIMM44, U2SURP, RBM14, MYBBP1A, SYNGR2, CHCHD3, CLIC4, ACOT9, ACSL3, HINT1, UBE2I, GANAB, SNAP23, ATL3, MSH2, TOP1, ATOX1, OXSR1, ALG3, CNDP2, SSR1, RECQL, APEX1, PSMD3, VTA1, HEXA, UPP1, PSMD1, F11R, DLST, RPL22L1, DNPEP, TSN, REEP5, ACACA, PDLIM1, BOP1, RPL22, CMPK1, ECH1, NDUFA5, HSD17B12, NDUFV1, DDX5, RPA1, PFN1, PITPNB, CALM1, FAM3C, PIR, CHD4, DDX17, MYH9, SF3A1, YWHAH, ECI1, EIF4G1, BOLA2, MATR3, PTMS, PCNA, RBMS2, PPME1, SLIRP, EFTUD2, TXNL1, PSAT1, HADH, ACAT1, ELOC, WBP11, TLN2, YWHAE, HMGB1, FUBP3, NDUFA10, MAGT1, HTATIP2, NSFL1C, S100A13, ACOT13, ALYREF, ACAA2, CLUH, AKR1C1, UBE2T, DNM1L, NCAPD2, U2AF2, PFKL, EIF2B5, IPO8, DCTN1, UQCRC1, NUBP2, ESD, CAPRIN1, PTGES2, NCAPG, CLPX, EIF3K, NPM1, CSRP1, TARDBP, PKP2, CSNK2A2, UBA1, SLC1A5, TGM2, ABCB11, SCRIB, EIF3B, TPD52L2, NSUN2, TOR1AIP1, EIF6, VAPB, NQO1, COASY, SNW1, SYPL1, ACIN1, NDUFS3, PAFAH1B1, CPNE1, ELAVL1, RBM28, CLPTM1L, PFDN1, ATP6V0A1, SUN2, PUS1, CALB2, AGK, RPL36, SNX1, MVD, ALDH2, DTD1, COPS8, PSMC6, DPM1, CKS1B, ALDH1A3, SH3BGRL, ATP5ME, IRF2BP2, DAP3, ATP6V1F, RHEB, SCAMP3, CIAPIN1, ADSS2, NUP35, SND1, IVD, PPIL1, SRPRA, SOD2, CANX, NUFIP2, NPTN, P4HB, ANXA6, AFG2A, VCP, NCKAP1, MOGS, LTA4H, SF3B4, RPL31, PRMT5, OSBP, HNRNPA0, ARL1, FXR1, BCAR1, RCN1, NUP62, EIF2S2, RPL18A, USP7, MGST1, CUTA, SF3A3, WDR5, CPNE3, GCLC, ERAP2, OCIAD2, KRR1, BAX, GGCT, PPP4C, TLN1, SEC61B, EIF3E, PPCS, PDS5A, RNMT, RPS9, SMARCA5, SYNCRIP, GALM, ANXA7, HP1BP3, PPID, FAF1, PSMA5, PPP1R12A, LRBA, S100A10, EWSR1, POP1, XRCC5, SSRP1, ADK, LIMS1, COPE, BANF1, RFC3, NDUFB4, DDX41, DDB1, PKM, CARM1, NCAPH, PGRMC1, EIF2B2, HK2, UQCRFS1, ADSL, CCT6A, SF3B1, CCT3, EEF1A2, KIF4A, PRDX3, CTPS1, MRPL46, KRT17, CCAR2, BCAT1, CRK, NUP85, DSG1, MAT2B, MTREX, EEF1G, RACK1, MISP, SH3GLB1, MRPS11, CTNND1, AP3B1, CNN2, FAF2, RTRAF, ANP32B, TBL1XR1, CMAS, EIF3H, GAPDH, ELOB, IDH2, SAMM50, HNRNPAB, PEBP1, CSTA, RPL8, RHOT2, RFT1, C3, CDCP1, SUMO1, RAD23B, IL18, HADHB, ANXA5, SRRM2, CHP1, MDH2, YARS1, AKR1A1, CDKN2A, CLIP1, DRAP1, MT-CO2, HADHA, TMEM33, REXO2, MAPRE1, TCOF1, KDM2A, UBA3, VDAC2, CAPN2, L2HGDH, SERPINH1, CUL4B, NUP93, TRIP10, FAT3, BAG3, LTF, TRMT10C, FLNC, DECR1, ARPC4, PSMB5, RTCB, CCT4, PSMB8, SLC44A2, PGK1, UQCRC2, ACLY, PDLIM4, FKBP10, RBM42, ADI1, PSAP, RPL34, FLNB, NOP2, TUBB6, IPO5, DNAJC19, ATAD3B, DCTN2, CBR1, ALDH16A1, MRPL58, HNRNPM, DHX30, ENAH, ANPEP, ATP6V1A, SMARCD2, LPCAT2, NDUFS1, UBA2, PCK2, RAB5A, HMGB3, NASP, ARPC1B, RAD50, DYNC1H1, ARHGEF1, COX4I1, CORO1B, NUCB1, MAVS, SRSF9, MSH6, GIGYF2, ATG3, RAB11B, CTBP1, PRKAR1A, CFL1, IPO9, HMGA1, UROD, PRKAG1, CIP2A, UBE2Z, LRGUK, NCEH1, IDH3G, DIAPH1, OTUB1, DCD, GDI2, ACTR3, CAB39, LIMA1, LRPPRC, NAXE, TIMM8A, TALDO1, EIF4A3, WDR1, KDM1A, TPR, ACOT7, IMPA1, ZMPSTE24, HSP90B1, APMAP, NAP1L1, RPL5, RPL11, HDGF, NUDC, CSNK2A1, SUCLG1, GRPEL1, BAZ1B, DIABLO, DPYSL2, PPP3CA, BYSL, NUDT21, CASP8, OSBPL9, NHP2, STK24, FKBP1A, TST, KPNB1, TXNDC17, MRPL48, ATP5PO, NUDT19, PITRM1, ILKAP, H1-0, SNX5, RUVBL1, ATXN7L3B, SF3B3, EPHA2, INA, DPY30, BZW2, GAPVD1, FH, PRKCSH, UCHL3, CTTN, RPL23, DSG2, SERPINB1, SSBP1, NMD3, CBFB, ACAA1, S100A14, PRPF40A, EIF2A, CHMP1B, MYO6, ERO1A, MRPS2, PRDX6, CNOT1, PSMB7, RPS3, RPL35A, MCM3, CDC37, MTHFD1, RPS2, EIF2S1, API5, COPB1, ANXA3, GLUL, FAM162A, VPS4B, LMNB2, SMC4, TBCB, NCSTN, AHCY, GTF2I, CAND1, MRPL34, ERP44, RBM12, ENSA, PRDX1, RANBP2, IRGQ, UTP14A, FSCN1, NDUFS2, DBN1, NSF, HSPH1, CAD, SMC3, EEFSEC, EIF3G, SRSF10, EIF2S3, DDX39A, DBNL, RAB14, UBE2N, HNRNPUL2, BCCIP, PSMD12, ILF3, SQOR, PRAME, NAA15, MTCH2, SNRPE, TKT, LIMCH1, NHERF2, TM9SF4, M6PR, ATP5F1B, RARS1, WDR70, TES, PDIA3, TPM4, BLVRA, ETHE1, UBQLN2, LYAR, DTYMK, FUT8, NNT, UHRF1, KPNA4, VPS26A, PSMD5, QPRT, UQCRB, RPS11, SRP54, PSME3IP1, RELA, SEC22B, RPL3, RAB7A, PMPCA, LMNB1, CYFIP1, FKBP2, SRXN1, PLOD1, PSMA2, RPL21, AK2, RRM2, TMEM109, STRAP, PDCD6IP, SKIC8, PMPCB, NDUFAF3, CCDC6, CKAP4, PSMA3, FKBP9, NOL11, UBQLN1, PRXL2A, TM9SF2, HPCAL1, LSM2, DBI, USP5, TBCA, ALCAM, RDH11, AIP, KRT7, DNAJC9, KYNU, HDHD5, TXNDC12, RAB5B, ZYX, IDE, BID, CAPZA1, COA6, MACF1, KPNA3, GTPBP1, PPIH, PRDX4, DDX3X, RABEP2, SMS, ATP6V0D1, TMX2, DIRAS2, EEF1B2, TPT1, NAPA, ABHD10, CRABP2, KTN1, NACA, ESYT2, KRT5, ACADM, PARK7, SLC25A4, ISG15, LARS1, PNPO, XPNPEP1, PRPF8, NLN, RTN4, GAR1, SEC61A1, GLRX, KPNA6, UGP2, S100A2, DHRS7B, UCHL1, NUMA1, G6PD, SSB, PPA1, MAP4K4, COX5B, DNM2, MRPS26, PREP, CSDE1, TPM3, NIBAN2, OTUD6B, SHMT1, NUP153, HSPA5, CS, TCERG1, TMED10, CAPG, DDX21, GCN1, ACSL4, SNRNP70, MSN, SERPINB6, DSC1, SLC25A6, PRMT1, JPT1, PDIA4, FTO, OSTF1, ATP5F1D, CNOT12, F3, PDCD6, RRP12, SNRPD2, NUP98, GPRASP3, PDCD5, SOD1, HACD3, VAPA, SLC2A1, EFHD2, NFS1, MRPS17, PUS7, ARPC3, NPLOC4, MRPL49, CD58, PMM2, SLC12A2, SART3, EEA1, FAM194C, PCBP2, SRSF7, RPL24, ABI1, TBCC, NDRG3, AP2A1, IMPDH2, EPHX1, EGFR, PLOD2, TRIM28, POLDIP3, MBOAT7, GFPT1, GSTZ1, PARP1, LBR, TSG101, MRPS23, HDAC1, MVP, SPR, CD44, CAST, CTNNB1, LUC7L3, CTSC, DYNLRB1, PIP4K2C, AP1B1, YBX3, TMCO1, ENOPH1, STMN1, PYGB, DCTD, HNRNPA3, FBL, MAP2K1, KRT8, GLRX3, TKFC, RAB10, MTPN, SORD, KRT78, DNAJA2, TUBB4B, ALDH18A1, FAH, DYNC1LI2, KPNA2, GALNT2, PRKDC, RPLP0, PDLIM7, SUCLA2, GSN, PRPSAP1, POR, SEC11A, PSMD7, VMA21, EBNA1BP2, SLC25A3, WASF2, PRKRA, ME2, RPS14, NQO2, COXFA4, KIF2A, EIF3A, EEF2, USP14, RAN, MCTS1, PKP3, RFC4, OGDH, LGALS3, HSPA14, PCMT1, GRSF1, CAP1, LEPR, HM13, LCMT1, GNL3, DPP9, SNX12, TRAPPC3, RPL30, ZNF185, CSTB, PPP1CA, NUP210, UBAP2L, NIT2, HNRNPF, SMC2, RPLP2, SRPRB, NOP56, PSMC5, PGRMC2, NKRF, FDPS, LARP4, ARFGAP2, SDF4, IMPDH1, CDK7, EPRS1, ARCN1, CHORDC1, ATP5PB, HNRNPR, MRPS27, PIP, PLOD3, PPP5C, H1-5, KHDRBS1, RALB, SET, DENR, SH3KBP1, FLII, TJP1, EIF3F, AIFM1, PCNP, CALU, WDR77, ANP32A, HSPD1, CAPN1, TECR, ATG16L1, IGF2BP3, MPZL2, SLC3A2, ARHGAP1, NCBP2, TUFM, LETM1, S100A4, EIF5, CCNH, VAMP8, ATIC, TACSTD2, SNRPD3, FUS, ALB, DDOST, RTN3, RAB1A, MRPS22, PNPT1, NDUFS8, DNAJA1, NUCLEOLIN, SRP72, PSMF1, MFF, SRP14, LGALS1, MAP1B, TSC22D1, TOMM40, GSTP1, UBE2K, AK1, TMEM167A, SNU13, AP2S1, PPAT, GLO1, GSTM3, RPS28, HAT1, PDAP1, HNRNPC, CTSB, KHSRP, NONO, TGM3, TFG, PSME2, TOM1, MCM2, PFKP, DDX23, ARF4, ANXA1, GSTO1, ASPH, PTPN11, ARFIP2, BLVRB, PHB1, MYO1E, TWF1, TRIP13, FUBP1, PAICS, MRPL4, PTGES3, TMPO, ETFA, TACC3, RPS25, SYNJ2BP, MYL6, IGF2BP1, PMVK, ABCF2, VCL, MRPL41, WDR36, VDAC3, ALDH3A1, EPCAM, STT3B, PPM1A, MCFD2, RAB1B, SDHA, CFDP1, PPP2R1A, MTHFD1L, HYOU1, DNAJB1, GLS, SKP1, GRHPR, LDHB, LONP1, EIF4E, ABCF3, ALDH7A1, ENY2, HPRT1, PAK2, AP2B1, KRT2, S100A7, MPRIP, CREB1, DNAAF5, LEMD2, RBBP4, SPTBN1, IST1, LDHA, RPS18, DCTPP1, PELP1, MAT2A, ABCD3, VPS29, NHERF1, SUB1, AHNAK, PGAM1, AKR1C2, GOT2, YWHAG, ANP32E, UNC45A, MYDGF, RPL14, PPFIA1, HIVEP3, NAGK, TOMM70, SNRPA, COX5A, PTPN12, ME1, MAP4, CDK1, EIF2AK2, GOLPH3, TJP2, GDI1, NUDT5, DRG2, PCBP1, BAG2, SAE1, ARF6, NFU1, NOP58, PFDN4, PNP, RPL7L1, BZW1, BLMH, PRPF19, TPM1, CARS1, EPB41L2, PFKM, COPB2, NEDD8, FAM120A, ENO1, CLINT1, ASS1, AKR1B10, PES1, TSNAX, CTNNBL1, PSMC2, COX6C, EIF4G2, BCAS2, COPA, CYC1, ANXA11, ATP5PD, SLC25A24, DIS3, RPL29, SNRPA1, UFD1, UBA6, LASP1, C1QBP, HMGB2, CDC42BPB, CD9, HK1, RPL27, DUT, PIN1, SFN, COTL1, TBR1, EHD4, CUL3, RBM25, YLPM1, CREBRF, OSBPL3, RANBP1, RRBP1, OCIAD1, TMX1, PBDC1, RUVBL2, GNAI2, CDK6, IARS2, SRSF1, SFPQ, AKT1S1, RPS3A, DNAJB12, RPS4X, PSMD11, NDUFV2, TBL2, LAMP2, PABPC4, UGDH, MLEC, CSTF2, TOP2A, MAL2, AHNAK2, CD63, GBE1, AARS1, PRDX2, CTSD, MRPL19, VIM, TUBA4A, MBL2, LAS1L, POLR2H, CLPB, LAMTOR1, RAB5C, CALD1, NAPG, RAB2A, OPA1, GART, PSMC1, HSP90AA1, PSMD10, MKI67, CDV3, DDX1, PACSIN2, EIF4B, KRT77, CDC5L, TRA2A, LYRM4, SLC16A3, UGGT1, NDUFB10, SMC1A, SCP2, DCPS, ESYT1, IARS1, RPS19, TRA2B, S100P, THEM6, RPS24, S100A8, ISOC1, MAGED2, HEBP1, KPLCE, RPL32, RPL7A, SERPINA7, UBXN1, AIMP1, HNRNPU, ARPC5, EIF4A1, PHLDB2, BPNT1, RPS16, CHERP, LSM6, KARS1, PFDN2, PSMD8, SLC25A10, TIMM50, IDH3A, EXOSC2, SRM, SQSTM1, EMG1, PEA15, ARFIP1, HSPA8, ADPRS, UBXN4, S100A16, TPP2, RPS7, AAAS, IPO7, ENO3, DDX27, SMPDL3B, RRM1, CERS2, PLS3, SERPINB5, KRT1, DBR1, UMPS, BAG6, PPARD, ADH5, GSS, ARHGDIB, BSG, ANLN, SYAP1, UBE2S, CISD1, ALDH3A2, CPSF7, DNAJB11, SPCS3, DHCR7, POLE3, LGALS3BP, SUGT1, G3BP1, VWA1, PTBP1, TPD52, ACAD9, PPP1R14B, HNRNPD, TPBG, HARS1, HSD17B4, NUDCD3, CAPZB, QNG1, UPF1, MCM5, ARHGDIA, CAPNS1, LMNA, MCU, CPPED1, RPS15, GMPPB, PTPN1, COX7A2L, CCDC47, SERPINC1, PBK, ETF1, RPN2, GMPS, PABPC1, GLB1, DDAH1, TFRC, ACSL1, FARSA, UQCR10, TWF2, S100A11, PKP1, ATP5F1A, CYRIB, HSPE1, HSPB1, PPIF, DYNC1I2, DDX46, KRT14, CYB5A, ACTN4, GIPC1, PTGES, PELO, YWHAQ, MESD, NAT10, EIF3L, TPI1, CDC42, FAU, CHMP4B, SPATS2L, SF3B6, WDR82, VPS35, MYG1, EPPK1, CYB5R3, RAC1, RAB18, RAC2, PPIA, CD47, GNPDA1, SBDS, TAGLN2, SHMT2, RPL35, PSMD6, LAMP1, RCC2, P4HA2, IDH1, GFM1, PLIN3, ATP1A1, ACO1, CHMP2A, CBX3, MYO1C, FLNA, TXN2, POTEE, ATP2A2, ACO2, PRRC2C, IMMT, THRAP3, COLGALT1, GPI, CCT7, QDPR, RAB34, TFAM, PSMB1, FHL2, RPS13, RPS23, PGM1, HEXIM1, TIMM13, PLAAT5, RPN1, GLOD4, RPL9, PIH1D1, RFC2, DUSP3, PTPRC, GOT1, CRYZ, NADK2, MIF, MTHFD2, DLAT, UBR4, PTGR1, MGST2, MIX23, CLIC1, CCT8, MACROH2A1, BTF3L4, COPG1, TMED5, ATP5PF, EHD1, HUWE1, CHLSN, ACTR2, ILF2, ITGA6, SHPK, PYCARD, PSMB6, CRKL, PPIB, HSPA4, RPS21, MRPS7, CKAP5, ATP1B1, STAU1, RPL7, ESRP1, PYGL, FKBP4, SUCLG2, MYCBP, CLNS1A, KLK6, SEC13, SDHB, TMOD3, MCM6
